Gene lists read by software from the paper's tables and supplementary files (Rummagene). Names were converted to human gene symbols, whatever the organism studied; row order is not kept.

Genes (6): CD8A, ITGAX, CYP1A1, PTPRC, LYZ, OGG1
Column: INA-30-433.nxml--Gene
Caption: compared with control for the most impacted genes in the 1:8 PM exposure (Table **2**)  Most regulated genes after 1:8 (estimated total particle mass 7.4 µg/cm2) PM exposure. Up‐ and down‐regulated genes with minimum of fivefold difference in gene expression compared with control were includedITGAXLYZPTPRCCD8ACYP1A1OGG1

Paper: PMC7217003
